Paper: PMC6882918
Gene lists read by software from the paper's tables and supplementary files (Rummagene). Names were converted to human gene symbols, whatever the organism studied; row order is not kept.

Column: fimmu-10-02503.nxml--Gene
Caption: combination of 7 heterozygous SNVs, occurring in JAK3, JUN, LYST, MBL2, ICAM1, and TLR1 (**Table 1**)  Selected SNVs with impact in the immune system identified by WESJAK3ICAM1JUNLYSTTLR1MBL2PTPRC
Genes (7): TLR1, PTPRC, ICAM1, JAK3, MBL2, JUN, LYST
